Paper: PMC5006166 (part 21 of 26)
Source: Rummagene, which extracts columns of genes from supplementary tables. Genes are given as human symbols even where the study used another organism, and not in the table's order.

Column: srep32404-s2.csv--gene_22
Caption: Supplementary Information
Genes (2470): AADAC, ABCA1, ABCA12, ABCA13, ABCA4, ABCA7, ABCB11, ABCB5, ABCC1, ABCC5, ABCC6, ABCC9, ABCF1, ABCF2, ABCG2, ABHD16A, ABHD17C, ABI3BP, ABLIM1, ABLIM3, ABO, ABRAXAS2, ABTB2, ACAD11, ACAN, ACBD6, ACO1, ACOT9, ACOXL, ACSM1, ACSS1, ACTG1, ACTN4, ACVR1, ADA2, ADAD1, ADAM19, ADAM22, ADAM23, ADAM28, ADAM32, ADAMTS12, ADAMTS17, ADAMTS5, ADAMTS6, ADAMTS9, ADAMTSL1, ADARB1, ADARB2, ADCY10, ADCY3, ADCY8, ADCY9, ADD2, ADGRD1, ADGRE1, ADGRF1, ADGRF5, ADGRG6, ADGRL2, ADPRS, ADRA1A, ADRA1B, ADRA1D, AEBP1, AFAP1, AFF1, AFF3, AFG2B, AGBL1, AGBL3, AGBL4, AGER, AGPAT1, AGTR1, AGTR2, AHCYL2, AHRR, AIF1, AIFM2, AIG1, AJAP1, AK5, AK9, AKAP1, AKAP12, AKAP13, AKAP19, AKAP7, AKAP9, AKNA, AKNAD1, AKR1C3, AKR1C8, ALCAM, ALDH18A1, ALDH1A2, ALDH1L1, ALDH2, ALDH9A1, ALG14, ALG6, ALKBH8, ALOX15, ALPK1, ALPL, ALX4, AMPH, ANGPT1, ANK2, ANK3, ANKLE1, ANKRD11, ANKRD12, ANKRD17, ANKRD22, ANKRD26, ANKRD44, ANKRD6, ANKS1A, ANKS1B, ANO2, ANO3, ANO4, ANPEP, ANXA11, ANXA4, ANXA5, ANXA6, ANXA9, AOX1, AP1G1, AP1S3, APBB1IP, APCDD1, APEH, APLP2, APOBEC3H, APOBEC4, APOM, APPBP2, APTX, AQR, ARAP2, ARB2A, ARC, ARG1, ARHGAP10, ARHGAP11B, ARHGAP15, ARHGAP20, ARHGAP24, ARHGAP26, ARHGAP31, ARHGAP35, ARHGAP42, ARHGEF10, ARHGEF18, ARHGEF28, ARHGEF3, ARID1B, ARID3A, ARID5B, ARK2C, ARL15, ARL8B, ARMC9, ARMH4, ARNT2, ARPC5, ARSG, ARVCF, ASAP1, ASCC2, ASIC2, ASPA, ASPH, ASTN1, ATCAY, ATF6B, ATF7, ATG5, ATL1, ATM, ATOH7, ATP10A, ATP10B, ATP13A4, ATP2B4, ATP6V0A4, ATP6V1B1, ATP8A1, ATP8A2, ATP8B1, ATP9A, ATRNL1, ATXN1, ATXN2, ATXN2L, AUH, AUP1, AVEN, AVL9, B4GALNT3, BABAM1, BACE2, BACH1, BACH2, BAG6, BAIAP2, BAIAP2L1, BANK1, BANP, BARX1, BARX2, BAZ1B, BAZ2B, BBOX1, BBS5, BBS9, BCAP29, BCAR1, BCAS1, BCAS3, BCAT1, BCHE, BCL11A, BCL11B, BCL2, BCL2L11, BCO2, BCR, BDNF, BEND5, BEND7, BFSP2, BICD1, BID, BIN2, BLK, BLM, BLMH, BLTP1, BMAL1, BMAL2, BMP5, BMP6, BMPER, BMPR1A, BNC2, BORCS8, BPIFA1, BPIFA3, BPIFC, BRAP, BRD1, BRD2, BRINP2, BRINP3, BRIP1, BSN, BTBD9, BTN2A1, BTN3A2, BTNL2, BTRC, C12orf42, C12orf56, C12orf75, C14orf132, C14orf39, C17orf78, C1QTNF6, C1QTNF7, C1orf159, C1orf174, C2, C22orf31, C2CD2, C6orf47, C6orf58, C7, C8B, C8orf34, CA10, CAB39L, CABS1, CACNA1A, CACNA1E, CACNA2D1, CACNA2D2, CACNA2D3, CACNA2D4, CACNB1, CACNB4, CACNG2, CADM2, CADM3, CADPS, CADPS2, CALCR, CALD1, CALHM4, CAMK1G, CAMK2B, CAMK2D, CAMK4, CAMKK1, CAMKMT, CAMSAP1, CAMSAP2, CANX, CAPN14, CAPN2, CAPN7, CAPSL, CAPZB, CARD9, CARMIL1, CASP8, CASQ2, CAST, CASZ1, CATSPER3, CATSPERB, CBX7, CCDC102A, CCDC146, CCDC148, CCDC170, CCDC3, CCDC33, CCDC38, CCDC62, CCDC63, CCDC68, CCDC69, CCDC81, CCDC91, CCHCR1, CCND1, CCND3, CCNJL, CCNY, CCR2, CCSER1, CCT2, CD160, CD163, CD163L1, CD226, CD247, CD276, CD2AP, CD3E, CD44, CD53, CD55, CD6, CD80, CDC37, CDC42, CDC42BPA, CDC42BPB, CDC42BPG, CDC42SE1, CDCA7L, CDCP1, CDH10, CDH12, CDH13, CDH15, CDH2, CDH23, CDH26, CDH4, CDH5, CDH6, CDH8, CDH9, CDK10, CDK12, CDK14, CDK5RAP1, CDK5RAP2, CDK6, CDK8, CDKAL1, CDKN2A, CDKN2B, CDSN, CDYL, CELA1, CELF2, CELSR1, CEMIP, CEMIP2, CENPP, CENPQ, CEP112, CEP152, CEP89, CEP95, CERS6, CES1, CES5A, CETP, CFAP43, CFAP44, CFAP47, CFAP58, CFAP65, CFAP69, CFAP77, CFB, CFDP1, CFH, CFHR3, CFTR, CHD6, CHEK2, CHMP4C, CHN1, CHN2, CHRM2, CHRM5, CHRNA1, CHRNA5, CHRNA6, CHRNG, CHST11, CHST15, CHST3, CHST8, CIITA, CILK1, CILP, CKAP5, CKM, CLCA1, CLCN6, CLDN14, CLEC12B, CLEC16A, CLEC4M, CLINT1, CLPTM1L, CLTCL1, CLU, CLVS1, CLYBL, CMIP, CMTM7, CMTM8, CMTR1, CNDP2, CNGB3, CNNM2, CNOT2, CNPY3, CNTN1, CNTN4, CNTN5, CNTNAP2, CNTNAP4, CNTNAP5, CNTRL, COG3, COG5, COL11A1, COL11A2, COL12A1, COL13A1, COL14A1, COL17A1, COL18A1, COL19A1, COL1A2, COL23A1, COL25A1, COL26A1, COL28A1, COL2A1, COL4A1, COL4A2, COL4A3, COL5A1, COL8A2, COLEC12, COLGALT1, COMMD1, COMMD10, CORO7, COTL1, CPAMD8, CPB1, CPEB4, CPLX2, CPM, CPN1, CPN2, CPNE4, CPNE7, CPNE9, CPQ, CPS1, CPT1A, CPVL, CR1, CRADD, CRB1, CREB5, CREBL2, CRHR1, CRISPLD1, CRMP1, CRNKL1, CRP, CRTC1, CRX, CRYAA, CRYL1, CSF1R, CSGALNACT1, CSMD1, CSMD2, CSMD3, CSNK2A1, CSNK2A2, CSRP1, CST2, CSTA, CT83, CTIF, CTNNA2, CTNNA3, CTNND2, CTSH, CTU2, CUBN, CUL9, CUX1, CUX2, CWH43, CXADR, CXCL12, CYB5B, CYP1B1, CYP27C1, CYP2C19, CYP2C8, CYP4F22, CYP4F8, CYP7B1, CYRIB, CYTH1, DAAM1, DAB1, DAB2, DACH1, DAP, DAPK1, DARS1, DBN1, DBNDD1, DBNL, DCAKD, DCBLD1, DCC, DCDC1, DCDC2, DCHS1, DCHS2, DCLK1, DCLK2, DCLK3, DCP1B, DCST1, DCSTAMP, DCT, DCUN1D5, DDR1, DDX31, DDX39B, DEF8, DEFB125, DENND10, DENND1A, DENND1B, DENND2A, DENND3, DENND4A, DENND4B, DEPDC5, DERA, DGKB, DGKH, DHODH, DHRS3, DHX16, DIDO1, DIO1, DIP2C, DKK2, DKK3, DLC1, DLG2, DLGAP1, DMD, DMPK, DMRT1, DNAAF10, DNAH10, DNAH11, DNAH3, DNAH8, DNAH9, DNAJC16, DNAJC24, DNAJC6, DNASE2B, DNER, DNM3, DNMBP, DNTTIP1, DOCK1, DOCK2, DOCK3, DOCK4, DOCK7, DOCK8, DOCK9, DOK6, DOT1L, DPEP1, DPF3, DPH2, DPP10, DPP8, DPY30, DPYD, DPYSL2, DRAM1, DRC4, DRD2, DROSHA, DSCAM, DSCAML1, DSE, DSTYK, DTHD1, DTNB, DTWD2, DTX4, DUS4L, DUSP14, DUSP16, DUXA, DYM, DYNC1I1, DYNC2H1, DYSF, DZANK1, E2F1, E2F3, EBF3, EBF4, ECI2, ECM2, EED, EFCAB11, EFCAB14, EFCAB6, EFEMP1, EFHC2, EGFLAM, EHMT1, EHMT2, EIF2AK1, EIF2B3, EIF2S1, EIF3A, EIF3F, EIF3K, EIF3L, ELAVL4, ELF1, ELL, ELMO1, ELP1, EMC8, EML2, EML6, ENAH, ENPEP, ENPP3, EPHA5, EPHX1, EPO, EPSTI1, ERAP2, ERBB3, ERBB4, ERC2, ERCC4, ERCC5, ERG, ERGIC1, ERN2, ERO1A, ERO1B, ERP44, ESPL1, ESR1, ESRRG, ETAA1, ETFB, ETS1, ETV6, EXOC1, EXOC4, EXOSC2, EXT1, EYA1, EYA2, EYA4, EYS, F13A1, F2, FA2H, FADS1, FAM110B, FAM124B, FAM135B, FAM149A, FAM171A1, FAM184B, FAM217A, FAM234A, FAM3C, FAM78B, FANCA, FARP1, FARS2, FARSA, FAS, FASTKD2, FAT1, FAT3, FBLIM1, FBLN1, FBLN2, FBN2, FBXL17, FBXL20, FBXL22, FBXL7, FBXO11, FBXO15, FBXO21, FBXO38, FBXO42, FBXW11, FCER1A, FCGR2A, FDFT1, FECH, FEN1, FER, FERRY3, FGD5, FGD6, FGF10, FGF12, FGF13, FGF14, FGGY, FHIT, FHOD3, FKBP6, FKTN, FLACC1, FLOT1, FLT1, FMN1, FMN2, FMNL2, FN1, FNBP1L, FNDC3B, FNDC8, FOCAD, FOS, FOXE1, FOXK1, FOXN3, FOXO3, FOXP1, FOXP2, FRA10AC1, FREM1, FREM2, FRMD3, FRMD4A, FRMD6, FRMD7, FRMPD2, FRMPD4, FRY, FSTL4, FTO, FUBP3, FUT2, FUT7, FXN, FXYD1, FXYD3, G6PD, GABBR1, GABBR2, GABRB1, GABRB2, GABRB3, GABRG3, GABRR2, GADL1, GAL, GALNT14, GALNT17, GALNT18, GALNT5, GALNTL5, GALNTL6, GALP, GAP43, GAREM1, GARIN2, GAS7, GATA3, GATAD2B, GBE1, GCKR, GDF5, GEMIN7, GFAP, GFM1, GFOD1, GFRA1, GFRA3, GGT1, GIGYF1, GJB2, GK, GLI3, GLIPR2, GLIS2, GLIS3, GLT1D1, GLT8D1, GLT8D2, GMDS, GNA12, GNA14, GNA15, GNAI1, GNAO1, GNAS, GNG2, GNG7, GNL3, GNPTAB, GOLGA1, GOLGA3, GOLGA8H, GOLGB1, GOLM1, GPA33, GPALPP1, GPANK1, GPATCH1, GPC5, GPC6, GPLD1, GPM6A, GPR137C, GPR149, GPR158, GPR160, GPR176, GPR19, GPR35, GPR37, GPR65, GPR88, GPSM3, GRAMD1B, GRB10, GREB1, GREM2, GRIA4, GRID1, GRID2, GRIK1, GRIK2, GRIK4, GRIN2A, GRIN2B, GRIP1, GRK4, GRK5, GRK6, GRM1, GRM4, GRM5, GRM7, GRM8, GRXCR1, GSDMA, GSDME, GSG1, GSG1L, GSTA4, GSTM1, GTF2F1, GTF2H1, GTF2H4, GUCY1A1, GUCY1A2, HAL, HAO1, HAUS1, HBA1, HBB, HBG1, HBZ, HCFC2, HDAC4, HDAC5, HDAC7, HDAC9, HECTD4, HECW1, HEPHL1, HFE, HHLA2, HIBCH, HIC2, HIF1AN, HIF3A, HINT3, HIP1, HIRA, HIVEP3, HK2, HKDC1, HLA-B, HLA-C, HLA-DPA1, HLA-DPB1, HLA-DQA2, HLA-DQB1, HLA-DRA, HLA-DRB1, HLTF, HMCN1, HMCN2, HNF1A, HNF1B, HNF4G, HNRNPAB, HORMAD2, HOXC4, HPR, HPSE, HPSE2, HROB, HS3ST3A1, HS3ST4, HS6ST3, HSD11B1, HSD17B12, HSD17B14, HSD17B8, HSDL2, HSF2, HSP90AA1, HSPA14, HSPA1L, HSPB8, HSPE1-MOB4, HTR1E, HTR7, HTT, HUNK, HYCC1, HYDIN, HYKK, ICA1, ICAM1, ICAM3, ICAM5, IDO2, IDUA, IFIT1B, IFNGR1, IFNL3, IFNLR1, IFRD1, IFT74, IFT80, IGF2BP1, IGF2BP2, IGF2R, IGLL1, IGSF21, IKZF2, IKZF3, IL10, IL10RB, IL12B, IL12RB2, IL17F, IL17RA, IL17RD, IL18, IL18R1, IL1RAP, IL21R, IL23R, IL26, IL27, IL2RA, IL33, IL33R, IL36B, IL38, IL40, IL5RA, IL6R, IL7R, ILDR1, ILF2, ILF3, IMMP2L, IMPG2, INAVA, INO80, INPP4B, INPP5A, INPP5B, INSIG2, INSR, INTS11, INTS13, INTS2, IP6K3, IPCEF1, IPMK, IPO11, IPO8, IQGAP2, IQSEC1, IQSEC3, IRAG1, IRAG2, IRAK3, IRAK4, IREB2, IRF4, IRF5, IRS1, ISG20, ISM1, ITCH, ITFG1, ITGA1, ITGA3, ITGA4, ITGA8, ITGA9, ITGAM, ITGAX, ITIH1, ITIH5, ITPA, ITPK1, ITPKB, ITPR1, ITPR3, ITPRID1, ITPRID2, ITSN1, IVD, IZUMO1, JAKMIP1, JAKMIP3, JAML, JARID2, JAZF1, JMJD4, JPH1, JPH3, KANK1, KANSL1L, KAT2B, KAZN, KBTBD12, KCNAB1, KCNAB2, KCNB1, KCND2, KCND3, KCNG2, KCNH8, KCNIP1, KCNIP4, KCNJ6, KCNK10, KCNK12, KCNK17, KCNK2, KCNK5, KCNMA1, KCNMB3, KCNQ1, KCNQ3, KCNQ4, KCNQ5, KCNT2, KCTD10, KCTD16, KDM1A, KDM3A, KDM4C, KIAA0040, KIAA0319L, KIAA1217, KIAA1549L, KIAA1671, KIAA1958, KIF13B, KIF16B, KIF1B, KIF20B, KIF26B, KIF7, KIFC3, KIRREL1, KIRREL3, KITLG, KIZ, KLF12, KLF5, KLHL22, KLHL32, KLHL33, KMT5C, KPNA5, KRT1, KRT33A, KYNU, L3MBTL4, LACTB2, LAMA2, LAMA3, LAMB1, LAMC2, LAMC3, LARGE2, LARP6, LARS2, LCOR, LCT, LDB2, LDLRAD4, LEF1, LEKR1, LEMD2, LGALS13, LGR4, LHFPL2, LHFPL3, LHFPL5, LHFPL6, LHX6, LILRB4, LIMCH1, LIN28A, LIN7C, LINGO2, LIPC, LLGL1, LNX2, LOXHD1, LOXL1, LPAR1, LPCAT1, LPIN2, LPP, LPXN, LRBA, LRMDA, LRP2, LRP4, LRP5, LRPAP1, LRRC18, LRRC20, LRRC31, LRRC34, LRRC4C, LRRC69, LRRC7, LRRIQ4, LRRK2, LSAMP, LSM11, LSM4, LSS, LST1, LTA, LTA4H, LTBP1, LTBP2, LTC4S, LUZP1, LXN, LY6D, LY6G5B, LY6G6C, LY6G6F, LY6K, LYN, LYST, LZTR1, LZTS2, MACF1, MACROD2, MAD1L1, MAGI1, MAGI3, MAGOH, MAK, MAML1, MAML2, MAMLD1, MAOA, MAP2K5, MAP3K13, MAP3K5, MAP3K7, MAP3K7CL, MAP3K8, MAP4K4, MAPK10, MAPK4, MAPKAP1, MAPT, MARK3, MARK4, MAST4, MATN2, MBTPS2, MC1R, MCAT, MCC, MCF2L, MCHR2, MCM3AP, MCM5, MCPH1, MCTP2, MDGA2, ME2, MECOM, MED13, MED24, MED27, MEF2C, MEF2D, MEGF11, MEGF9, MEOX2, METTL24, METTL2A, MEX3C, MFHAS1, MFN2, MGAT4C, MGAT5, MGAT5B, MGST2, MGST3, MIA2, MIA3, MICAL2, MICAL3, MIIP, MINDY4, MIS18BP1, MITF, MKKS, MKX, MLF1, MLLT10, MLLT3, MLX, MME, MMP17, MMP2, MMP25, MMP26, MMS22L, MN1, MNAT1, MOB4, MOGAT1, MORC1, MPP4, MPP7, MPPED2, MPRIP, MRAS, MRPL37, MRPL4, MRPL43, MRPL47, MRPL48, MRRF, MS4A6A, MSH2, MSH3, MSH5, MSI2, MSRA, MSRB3, MST1, MTAP, MTCL1, MTDH, MTF1, MTG1, MTHFS, MTMR3, MTURN, MTUS1, MTX1, MUC16, MUC21, MUC22, MUCL3, MUSK, MVB12A, MVB12B, MVK, MX2, MXI1, MXRA7, MYB, MYEF2, MYH14, MYH6, MYH7B, MYH9, MYLK, MYLK4, MYNN, MYO15A, MYO16, MYO18B, MYO19, MYO1D, MYO3B, MYO5A, MYO5B, MYOM2, MYPN, MYRIP, MYT1, NAA60, NAALADL2, NACA2, NACC2, NALCN, NALF1, NAP1L4, NAT8, NAV2, NAV3, NBEA, NCAM1, NCAM2, NCAPH2, NCK2, NCKAP5, NCOA6, NCOA7, NCOR2, NCR3, NDC80, NDFIP1, NDST1, NDST4, NDUFA13, NDUFB6, NDUFB9, NEDD4, NEDD4L, NEDD9, NEGR1, NELFE, NELL1, NELL2, NETO1, NF1, NFASC, NFATC2, NFIB, NFIC, NFKB1, NFKBIL1, NFRKB, NHS, NIBAN1, NID1, NIN, NIPA1, NIPAL4, NIPBL, NKAIN2, NKX2-3, NKX2-6, NLGN1, NLGN4X, NLRC4, NLRC5, NLRP1, NLRP11, NLRP13, NLRP4, NLRP9, NME8, NMNAT2, NOC3L, NOD2, NOL4, NOL8, NOS1, NOTCH4, NOX4, NPAS2, NPAS3, NPLOC4, NPRL3, NR3C2, NR5A2, NRG1, NRG3, NRG4, NRIP1, NRP2, NRXN2, NRXN3, NSF, NSRP1, NTM, NTMT1, NTN1, NTNG1, NTNG2, NTRK2, NTRK3, NUDCD1, NUDT17, NUDT8, NUFIP1, NUGGC, NUP205, NUP210, NUP35, NUP58, NUP62, NVL, NWD2, NXPE1, NXPE4, NXPH1, NXPH2, OARD1, OAS3, OBP2A, OCA2, OLA1, OLFM3, OLFML2B, ONECUT3, OPRM1, OPTN, OR10J1, OR12D3, OR2L13, OR51B2, OR51B5, OR51B6, OR51E2, OR51F1, OR51I1, OR52I2, OR8A1, OR9Q1, OSBP2, OSBPL10, OSBPL1A, OSBPL2, OSBPL3, OSBPL5, OSBPL8, OSGIN1, OSMR, OSTM1, OTOG, OTOGL, OTUD3, OTUD7A, OXR1, P2RY12, P2RY2, PAAF1, PACRG, PAG1, PALD1, PALM2AKAP2, PALS1, PANK1, PAPPA, PAPSS1, PARD3, PARD3B, PARK7, PARP1, PARVA, PATJ, PAX5, PAX8, PAX9, PBX1, PBX2, PC, PCCA, PCDH11X, PCDH9, PCIF1, PCMTD1, PCNP, PCSK2, PCSK5, PCSK6, PDE10A, PDE11A, PDE1A, PDE1C, PDE3A, PDE4A, PDE4B, PDE4D, PDE6C, PDE6D, PDE7A, PDE7B, PDE8A, PDE8B, PDGFD, PDILT, PDSS1, PDZRN3, PDZRN4, PEBP4, PELI2, PEPD, PEX14, PEX5L, PFKP, PGBD1, PGLYRP3, PGR, PHACTR1, PHACTR2, PHACTR3, PHEX, PHF2, PHF20, PHRF1, PIAS2, PIEZO2, PIGN, PIGQ, PIGU, PIK3AP1, PIK3CB, PIK3CG, PIK3IP1, PIP5K1B, PITPNC1, PITRM1, PIWIL4, PKD2, PKD2L1, PKHD1, PKIA, PKNOX2, PLA2G3, PLA2G4A, PLA2G4C, PLA2G4F, PLA2G6, PLAGL1, PLB1, PLCE1, PLCG2, PLCL1, PLCL2, PLCXD3, PLD5, PLEKHA6, PLEKHA7, PLEKHD1, PLEKHG1, PLEKHM1, PLEKHM3, PLK3, PLOD1, PLPP3, PLPPR1, PLS1, PLS3, PLXDC2, PLXNA2, PLXNA4, PMEPA1, PNKD, PNO1, PNPLA3, PNPLA5, POC1B, POLE, POLI, POLQ, POLR1D, POLR1H, POLR3C, POP4, POPDC1, POU2AF1, POU2F1, POU2F3, POU5F1, PPA2, PPAN, PPARA, PPARD, PPARGC1A, PPAT, PPCDC, PPFIBP1, PPFIBP2, PPHLN1, PPIH, PPIL2, PPM1H, PPP1R18, PPP1R9B, PPP2R1B, PPP2R2B, PPP2R2C, PPP4R3A, PPT1, PPT2, PRAMEF12, PRB2, PRCP, PRDM10, PRDM11, PRDM14, PRDM15, PRDM16, PRDM7, PREX1, PREX2, PRICKLE2, PRIM2, PRKAA1, PRKAR2B, PRKCA, PRKCB, PRKCH, PRKCQ, PRMT1, PRMT7, PRMT8, PROM1, PRPF18, PRR16, PRR5, PRR5L, PRRC2A, PRUNE1, PSAT1, PSCA, PSMA4, PSMB4, PSMD3, PSORS1C1, PSORS1C2, PTBP3, PTCHD1, PTGER3, PTGES, PTGFR, PTGIR, PTGS2, PTHLH, PTK7, PTPA, PTPDC1, PTPN11, PTPN14, PTPN2, PTPN21, PTPN9, PTPRC, PTPRG, PTPRJ, PTPRK, PTPRM, PTPRN2, PTPRR, PTPRS, PTPRT, PUM1, PUS10, PVALEF, PXDNL, PXK, PXMP4, PYGL, PYROXD2, QSER1, QTGAL, RAB10, RAB14, RAB3GAP1, RAB40C, RAB4B, RAB5A, RAB6B, RABGAP1L, RAC2, RAD1, RAD21, RAI14, RALY, RAMP1, RANBP1, RANBP17, RANBP3L, RAP1GAP2, RAPGEF1, RARB, RARRES1, RARS1, RASGEF1C, RASGRF1, RASGRF2, RASGRP3, RASL10B, RASSF5, RAVER1, RBFOX2, RBL2, RBM11, RBM26, RBMS3, RBP1, RBP4, RCAN2, RCL1, RCVRN, RDH5, RECQL, RELA, RELCH, RELN, REPS2, RERE, RERG, RFC2, RFT1, RFTN1, RFX2, RFX3, RGS12, RGS14, RGS5, RGS6, RGS7, RHD, RHOG, RHPN2, RIIAD1, RIMS1, RIN3, RIPK4, RIT1, RIT2, RMDN2, RNF149, RNF152, RNF181, RNF182, RNF212, RNF220, RNF39, RNF43, RNF5, RNF7, RNGTT, RNLS, ROBO1, ROBO2, ROPN1, ROR1, ROR2, RORA, RORB, RORC, RPA3, RPE65, RPRD2, RPS11, RPS6KA2, RPS6KA5, RPTOR, RRM1, RSBN1, RSPH1, RSPH14, RSPH4A, RSPO2, RSRP1, RSU1, RTEL1, RTF2, RTP3, RUBCN, RUNDC3B, RUNX1, RUNX2, RWDD1, RXFP2, RYR2, RYR3, S1PR2, SAFB2, SAMD12, SAMD14, SAMD4A, SAMD9L, SAMM50, SAR1A, SASH1, SATB1, SATB2, SAXO1, SBF1, SBF2, SCAI, SCAND3, SCAPER, SCCPDH, SCD5, SCFD2, SCG3, SCGB1A1, SCGB1D2, SCHIP1, SCML4, SCN1A, SCN2B, SCN3A, SCN7A, SCN8A, SCTR, SCUBE1, SDC2, SDF2L1, SDK2, SDR9C7, SEC13, SEC14L5, SEC16B, SEC23A, SEL1L3, SELENOW, SEMA3A, SEMA3C, SEMA4G, SEMA5A, SEMA6B, SEMA7A, SENP6, SERAC1, SERPINA1, SERPINB5, SERPINE2, SERPINE3, SERPING1, SETBP1, SEZ6L2, SF3B1, SFMBT1, SFSWAP, SFTA2, SFTPD, SGCD, SGCG, SGCZ, SGIP1, SGK1, SGMS1, SGPL1, SGSH, SGSM1, SH3BP5, SH3GL2, SH3TC1, SHANK2, SHISA6, SHISA9, SHKBP1, SHQ1, SHROOM3, SIAH3, SIM1, SIPA1L1, SIPA1L3, SIRPA, SIRT4, SIX6, SKAP1, SKIC2, SKIL, SLAIN2, SLC10A7, SLC12A8, SLC12A9, SLC13A1, SLC13A3, SLC14A1, SLC14A2, SLC15A1, SLC15A4, SLC17A3, SLC17A5, SLC17A8, SLC18A2, SLC19A3, SLC1A2, SLC22A1, SLC22A12, SLC22A2, SLC22A3, SLC24A2, SLC24A3, SLC24A5, SLC25A37, SLC25A43, SLC26A3, SLC26A5, SLC26A9, SLC29A3, SLC2A11, SLC2A13, SLC2A9, SLC30A6, SLC30A8, SLC35F1, SLC35F4, SLC36A4, SLC38A7, SLC39A1, SLC39A10, SLC39A11, SLC39A8, SLC44A4, SLC45A2, SLC47A1, SLC4A4, SLC4A5, SLC5A11, SLC5A12, SLC67A1, SLC6A13, SLC6A17, SLC6A20, SLC6A3, SLC6A5, SLC7A8, SLC7A9, SLC8A1, SLC8A3, SLC9A1, SLC9A4, SLC9A9, SLCO1B1, SLCO5A1, SLF2, SLIT1, SLIT2, SLIT3, SLX4, SMAD1, SMAD3, SMAD7, SMAP2, SMARCA2, SMG6, SMIM8, SMOC1, SMOC2, SMTN, SMU1, SMYD2, SMYD3, SNAP47, SNCA, SND1, SNRNP48, SNRPC, SNRPD3, SNTA1, SNTB1, SNTG1, SNX13, SNX24, SNX29, SNX6, SNX9, SOAT1, SOD2, SORBS1, SORBS2, SORCS1, SORCS2, SORL1, SOX17, SOX6, SP1, SP100, SP7, SPAG16, SPARCL1, SPAST, SPATA13, SPATA2L, SPATA31E1, SPATA33, SPATA6L, SPATS2L, SPEF2, SPHKAP, SPIDR, SPINK8, SPINT1, SPIRE1, SPOCK3, SPON1, SPRED3, SPSB1, SPSB4, SPTA1, SPTBN1, SPTBN4, SQOR, SRBD1, SRCIN1, SRD5A2, SRFBP1, SRGAP1, SRP72, SRPK1, SRRM4, ST6GALNAC3, ST8SIA6, STARD13, STARD3NL, STAT3, STAT4, STAT5B, STIM1, STIMATE-MUSTN1, STK10, STK11, STK24, STK26, STK3, STK31, STK32B, STK32C, STK36, STK38L, STK39, STK4, STK40, STMN2, STON2, STOX1, STOX2, STPG2, STRN4, STXBP4, STXBP5, SULF2, SULT1B1, SULT2B1, SULT4A1, SUMF2, SUN5, SURF4, SUSD4, SUSD5, SUV39H2, SV2C, SVEP1, SVIL, SWAP70, SYCE3, SYCP1, SYK, SYNDIG1, SYNE1, SYNJ2BP, SYNPO, SYT1, SYT14, SYT17, SYT9, TACC2, TACC3, TAF15, TAF1B, TAF3, TAF4, TAF5L, TAFA1, TAFA2, TANC1, TAP1, TBC1D1, TBC1D21, TBC1D22A, TBC1D2B, TBC1D31, TBC1D5, TBC1D9, TBCEL, TBCK, TBX10, TBX2, TBX21, TCERG1, TCF19, TCF25, TCF3, TCF4, TCF7L1, TCF7L2, TCP11, TDO2, TECPR1, TECRL, TECTB, TEKTL1, TENM1, TENM2, TENM4, TERT, TESK2, TESMIN, TESPA1, TET2, TEX12, TEX36, TFAP2B, TFAP2D, TFB1M, TFDP2, TFF1, TFR2, TFRC, TGFB1, TGFB2, TGFBR2, TGFBR3, THADA, THBD, THPO, THSD4, THSD7A, THSD7B, TIAM1, TIAM2, TICRR, TIMELESS, TIMM21, TIMM23, TIMP2, TIMP3, TIPARP, TIRAP, TJP2, TLE4, TLL1, TLN2, TLR1, TLR10, TM7SF2, TM7SF3, TMC1, TMC2, TMCO1, TMEM108, TMEM132B, TMEM132C, TMEM132D, TMEM183A, TMEM201, TMEM213, TMEM233, TMEM248, TMEM258, TMEM263, TMEM39A, TMEM51, TMEM79, TMEM87A, TMOD1, TMPO, TMPRSS15, TMPRSS4, TMPRSS6, TMTC2, TNFAIP3, TNFRSF11A, TNFRSF13B, TNFRSF19, TNFSF15, TNIP1, TNKS, TNNT2, TNNT3, TNPO3, TNR, TNS1, TNXB, TOMM40, TOP3B, TOX2, TP63, TP73, TPO, TRAPPC11, TRAPPC3, TRAPPC9, TRDMT1, TRDN, TREM1, TRIM10, TRIM15, TRIM33, TRIM39, TRIM41, TRIM46, TRIM9, TRMT2A, TRMT9B, TRPM3, TRPM8, TRPS1, TSBP1, TSHR, TSHZ2, TSLIG3B, TSPAN11, TSPAN14, TSPAN15, TSPAN18, TSPAN9, TSPEAR, TSPYL5, TTC3, TTC6, TTC7A, TTC7B, TTLL11, TUBD1, TUBGCP3, TUSC3, TXNRD2, TYK2, TYMP, TYR, TYRO3, UBA6, UBASH3B, UBE2D2, UBE2J1, UBE2L3, UBE2Q2, UBE2V1, UBE3C, UBE4B, UBLCP1, UBQLNL, UBXN10, UBXN11, UCK2, UFSP1, UGGT2, UGT1A10, UGT3A2, UHRF1, UMOD, UMODL1, UNC13C, UNC5C, UNCX, UPB1, UPK1B, UQCC1, UQCC2, URI1, UROC1, USF3, USP14, USP22, USP3, USP40, USP43, USP53, USP8, UST, UTP25, UTRN, UTS2B, VANGL1, VARS2, VASH2, VAT1L, VAV2, VAX2, VDR, VEZT, VIT, VLDLR, VOPP1, VPS13B, VPS37A, VRK1, VRK3, VSIG2, VSTM1, VSTM2A, VTI1A, VWA3B, VWA7, VWA8, WAPL, WASL, WDFY4, WDPCP, WDR12, WDR20, WDR25, WDR33, WDR37, WDR72, WDR82, WHR1, WIPF1, WIPF2, WIPF3, WLS, WNK2, WNT16, WNT3, WNT3A, WNT4, WSCD2, WWC1, WWOX, WWP2, WWTR1, XIRP2, XKR4, XKR6, XKR9, XPO7, XRN1, XYLT1, YBX3, YDJC, YJEFN3, YRDC, ZBP1, ZBTB11, ZBTB20, ZBTB38, ZBTB46, ZBTB7C, ZC3H3, ZC3H7A, ZC3HAV1, ZDHHC17, ZDHHC19, ZDHHC2, ZFAT, ZFHX3, ZFP90, ZFP91, ZFPM2, ZFYVE28, ZGPAT, ZMAT4, ZMIZ1, ZMYND11, ZNF112, ZNF165, ZNF207, ZNF229, ZNF282, ZNF300, ZNF311, ZNF318, ZNF365, ZNF366, ZNF385B, ZNF407, ZNF415, ZNF423, ZNF468, ZNF488, ZNF516, ZNF521, ZNF555, ZNF607, ZNF638, ZNF667, ZNF697, ZNF704, ZNF71, ZNF732, ZNF784, ZNF789, ZNF81, ZNF827, ZNF83, ZRANB3, ZSCAN12, ZSWIM3, ZWINT
